Gene lists read by software from the paper's tables and supplementary files (Rummagene). Names were converted to human gene symbols, whatever the organism studied; row order is not kept.

Genes (602): MAPK11 NHSL3 CDKL2 KIAA1671 ADAMTS2 RNF213 PLOD2 ZFHX4 STUM IRX5 FILIP1 RGS4 HSPA4L MAFB FN1 NRP1 ACP5 GRK5 ANAPC10 NFIA CTSK FRMD8 SLC29A1 GPD1L KCNJ5 B3GALNT2 EBF4 DCLK3 TSPAN6 ACLY TMEM51 RBM43 CYSLTR1 GADD45G CDHR3 MYLIP MOCS2 RASGRF1 DHRS13 HSF5 MAP3K19 C1QB NYX MYO3B IL6 KHDRBS3 CD180 NEDD9 ADHFE1 DNAAF11 DAB2 GSTT1 CLCN3 ATF3 INPPL1 PTPRJ SLITRK2 SLITRK3 THSD4 NICN1 ADORA2B CAPN9 ARHGAP6 PRELID3A CLIC5 SHISA9 FUCA1 PKIB HTATIP2 SYNE2 SLC29A4 NDUFAF8 PMEL SMOC1 COL4A5 SYTL2 IRF1 DELE1 RAB38 KCNK12 TMEM267 SERPINB2 MMP1 PLEKHB1 CEMIP ITGAD GPR35 AEBP1 SLAMF8 DNAH12 AMDHD1 KLHL2 MAP2K6 SLC7A11 EIF2AK2 PKD2 GTF3C4 SH3RF2 TOX3 CDH13 SNTA1 BHLHE23 RDH16 SOCS1 CLCN6 PIK3R6 P2RY10 FBLN2 CCL5 BICRAL IL4I1 GNAT2 C1QA OTUD4 EFNA5 TRIM32 ANKRD22 MDFIC TAF7 MARCO CDH1 ETFB ITM2C CLDN7 ADAMTS3 ANKEF1 EDNRA ATP2A3 EEF1AKMT2 AMACR RTKN LDB3 SRGAP3 CYP27C1 CHGA PRMT2IP CHAC1 HSPA12A TRAF2 ZNFX1 STAT1 APOLD1 HPDL LY6E TRNAU1AP SLC60A1 ST8SIA5 NXN RUFY4 BRK1 MRPL12 PDE1A THG1L FAM20C PIGQ SLC24A1 RND3 MUS81 FAM131A FBF1 NXPH3 KLF5 PDZD2 ZBTB39 ADRA1B HCLS1 DAW1 PTPRO TNFRSF18 COL9A3 RIMS1 MTSS2 ZDHHC20 HELZ2 ANKRD29 RBM24 SESN3 ZBTB7B EPHA2 NDRG4 AMOTL1 LAMA3 SCUBE2 LOC102724197 STX18 CHL1 EPSTI1 PI3 FASLG GPT2 UNC13B BLOC1S2 POMT2 CFAP251 WDFY2 WWC1 TLE5 LPP ALB PGAP1 DUSP14 GPR34 LDLRAD3 IFT46 NPL CA2 SHROOM2 NRDE2 SMIM11 PARP12 CFAP99 CACNB2 NCS1 KANK3 CREB3L1 CENPV NEK8 TM4SF19 KAZN MAML2 DTX3L SRR PML EAF2 PLXND1 DDIT4 PHF11 SPTBN5 COLEC12 MX1 BCAR1 TEAD4 TMEM237 ECM1 IL1R2 POLB LZTS3 THSD1 HECW2 ATP10A SLC1A4 MICAL1 HCN3 DEAF1 GDPD5 RPUSD3 S100A12 CNOT6L OTUD7A ASS1 CXCR1 TP63 CD40 DLC1 SLC38A3 ECHDC1 HOXA1 ST6GALNAC4 TYW3 CCL4 RPP30 PGLYRP2 ADAM22 DUSP10 SLC7A7 SGCE ARHGEF9 LSAMP RASSF6 ADGRG4 SACK1F PSAT1 OBI1 TYW5 ADAM12 GRID2 PRKCA SMARCA5 PKD2L1 CPNE2 ABCB5 FUT7 CMKLR2 TGM4 GRIK1 DEPP1 SLC30A9 GLB1L IL15 CFH ADCK2 PGBD5 GIPC2 IFIT5 PITPNM2 TMEM17 CFAP100 ABCA1 ARHGAP20 NR2F1 MFNG PHLDA2 INPP5E TRANK1 SLC1A6 GPR132 A2ML1 HERPUD1 SLC16A12 LAMC1 APLN MAT1A SERPINH1 KBTBD11 AS3MT HSPA13 PDCD1 ANGPTL4 ABCA2 SCG2 SAMD11 RPS6KA1 LOXL2 MMP9 NKAIN2 CCDC50 LMOD3 CLIP2 LYRM2 SERPINB1 TLL2 CNOT12 KCNB2 PCDH18 B3GNT7 INSIG2 TMCC3 NTAN1 COQ3 IPMK AGBL4 ICA1 TRIM25 SNRPF MLH3 RBM11 NOC4L KITLG PLPP7 PEAK3 RHOC CBR4 B4GALNT4 PWP2 NEGR1 JAG2 ERBB2 JADE2 LPL RAB32 HHAT NPR2 SLC44A5 SAMD9L OASL HPS1 GALNT16 STAB1 SHC4 SCIN C3orf70 OCSTAMP COL28A1 RHOBTB2 DUS1L LAMB4 SYTL1 SAV1 B4GALT6 SYT16 SLC2A12 TBC1D19 PARP14 SMARCD3 SUSD6 SYNGR3 CAB39L SLC5A7 PCBP4 POMGNT2 TMEM240 CRELD1 SLCO4C1 SNRPB2 EHHADH PPP1R36 KLHL3 FKBP5 SVOPL ZNF618 GJA1 WARS1 NPDC1 NEIL1 BORCS7 SDC4 CACNB4 LRRC75A STEAP1 LHPP APAF1 LUZP2 OSTN DNAL1 FXYD6 INHBA COL22A1 GRIN2A CCNG2 GALNT3 NOXO1 RRH PRDM1 SLA2 GPRC5A TAP1 SOX10 PLCH2 C1QC TSEN15 AMER2 COL13A1 GBP7 BASP1 TLR5 GADD45B TCEA3 SELP KLHL10 IL13RA2 NLRC5 TNFSF15 PIGW TRIL CNRIP1 NMI ALCAM CARD9 UBE2L6 TAF4B NKX6-2 FGF5 RPIA CEP19 IFI6 SIK1 CELSR1 SPTBN2 UQCRC2 GSTZ1 WNT5B ATP6V0A4 TIMCC AGRN NPAS4 SDC2 CCDC66 SLC38A2 TMEM216 CACUL1 ZMIZ1 SLBP TFAM ANK3 VAV2 NRCAM GFI1 KLHL26 CASZ1 PTGER4 CALHM6 TUBGCP3 PSMG1 H4C9 OGFR E2F7 AGBL1 FER1L5 NR4A1 RADIL FAM78A TMC3 TMEM41A STEAP3 RAB17 IL1R1 LRRC15 IGF2 PIEZO2 DHX58 DDX60 IFI27L2 KMT2A NR4A2 KANK1 OSBPL6 GPD2 HAPLN3 C1QTNF4 PM20D2 BCO1 PIGA SFXN4 C1QTNF1 PLA2G4B NT5E MGLL GPR18 MC5R FBXW4 SMCHD1 ST3GAL1 PJVK PSAP SH3BP1 SEMA5B R3HCC1L TMEM38B ME3 LRRC58 SHISA6 GFI1B ALDH1L2 JAKMIP1 DNAJC10 NOS2 AK1 CMTR1 CTNNA2 SPIRE2 HTR2A STK39 GFOD1 CLGN CMPK2 BDKRB2 ARAP3 INHBB SEMA3B PARVA JUP ITGA4 BCAN C1QTNF3 ABCG4 CCDC69 RNF14 MARCKSL1 DGKH HTR4 SSPN GTF3C3 HEPHL1 MAP9 GBP1 IGSF11 IFIH1 LRRC56 TRAF4 SEC14L5 AMIGO2 RGL1 POLE3 TSSK3 TMTC1 NDUFS7 HOXD3 KLHL40 PARP9 SRPK3 FRMPD3 PPM1J TET1 MOV10 PGGHG RAB37 TRIM65 LAMB3 ANO6 TSNARE1 DUSP5 PHGDH RNF19B TPST2 TP53TG5 PODXL2 ANKRD40 EVI2A PIK3C2B THOP1 EDEM3 CCNI2
Column: jvi.02003-24-s0004.xlsx-Supplementary_Table_4-Unnamed_3

Genes (39): IRF9 CCL4 TNFRSF18 CD40 TRAF3 TRIM25 TRAF2 IRF1 ZC3HAV1 DUSP5 IL1R2 RNF185 IFI27L2 RNF19B MX1 TMEM41B IFI6 IL6 IL13RA2 STAT1 OASL MARCO IL1R1 DDX18 TRAF4 DDX60 SOCS1 NOS2 OTUD4 IL4I1 DUSP10 TRIM41 IL13RA1 TANK DHX58 CCL5 IFIH1 IL15 IFIT5
Column: jvi.02003-24-s0006.xlsx-Supplementary_Table_6-Unnamed_1

Paper: PMC11852998
